Gene lists read by software from the paper's tables and supplementary files (Rummagene). Names were converted to human gene symbols, whatever the organism studied; row order is not kept.

Genes (14): ADAMTS9, CDKAL1, FTO, HNF1B, IGF2BP2, JAZF1, KCNJ11, KCNQ1, NOTCH2, PPARG, SLC30A8, TCF7L2, THADA, WFS1
Column: v1.xml-Table_1-Locus_nearest_genes

Paper: PMC7116807
